Paper: PMC3190389
Gene lists read by software from the paper's tables and supplementary files (Rummagene). Names were converted to human gene symbols, whatever the organism studied; row order is not kept.

Column: 1743-422X-8-442.nxml--Pathway
Caption: functional classes defined by the Ingenuity knowledge database. Disease specific functions included 'respiratory disease' (**2**)  Overview of regulated proteins and associated pathways in RSV infectionJAK/STATGRB23ERK1¹ERK2¹PIK3R22Regulation of eIF4 and p70S6K (includes protein # 1,2,3)EIF1AXEIF1AYEIF2B2EIF3C7EIF3E7EIF4E4ITGA55PP2R2B6RPS67ERK/MAPK (includes protein # 1,2,3,4,5,6)CRKLPAK19PPP1R14BRAC18RAC2mTOR (includes protein # 1,2,4,6,7,8)AKT1S1PLD3RHOJAKT (includes protein # 1,2,3,4,5,6)CTNNB1HLA-B10RAC (includes protein # 1,2,5,8,9)ARPC512ARPC5L12IQGAP1RANCSE1LIPO5Clathrin mediated Endocytosis (includes protein # 2,3,5,8,12)CTTNPPP3CASH3GLB1TSG101Protein Ubiquitination (includes protein # 10)B2MBAG1DNAJA1DNAJB11HLA-CPSMC5PSMD5SKP1TCEB1TCEB2UBE2FUBE2G2USP11InterferonIFIT3GlycolysisACSS211ALDH1A1ALDH1A2ALDH1A3GALK113PKLROne Carbon Pool by FolateGCSHMTHFD1MTRTYMSAminosugars Metabolism (includes protein # 13)GFPT2HEXAHEXBNAGKPDE12Aminoacyl tRNA BiosynthesisFARSAKARSSARS2Gluthathion Metabolism (includes protein # 11)GCLMGSTM2GSTM3GSTO1OTHERXRN2
Genes (67): ACSS2, AKT1S1, ALDH1A1, ALDH1A2, ALDH1A3, ARPC5, ARPC5L, B2M, BAG1, CRKL, CSE1L, CTNNB1, CTTN, DNAJA1, DNAJB11, EIF1AX, EIF1AY, EIF2B2, EIF3C, EIF3E, EIF4E, ELOB, ELOC, FARSA, GALK1, GCLM, GCSH, GFPT2, GRB2, GSTM2, GSTM3, GSTO1, HEXA, HEXB, HLA-B, HLA-C, IFIT3, IPO5, IQGAP1, ITGA5, KARS1, MTHFD1, MTR, NAGK, PAK1, PDE12, PIK3R2, PKLR, PLD3, PPP1R14B, PPP3CA, PSMC5, PSMD5, RAC1, RAC2, RAN, RHOJ, RPS6, SARS2, SH3GLB1, SKP1, TSG101, TYMS, UBE2F, UBE2G2, USP11, XRN2
